Paper: PMC12685885 (part 13 of 13)
Source: Rummagene, which extracts columns of genes from supplementary tables. Genes are given as human symbols even where the study used another organism, and not in the table's order.

Column: Table1.xlsx-Table_S9-Wong_PRAD_cribriform_c13_7_SMC
Genes (278): ABCC4, ABHD12, ACAA1, ACP3, ACSL3, AGR2, AGTRAP, AHCY, AKR1A1, ALDH1A3, ALKBH7, ANP32A, ANXA3, AP1M2, APH1A, APRT, ARFGAP3, ARFIP2, ARG2, ARRDC1, ATP2C1, ATP5IF1, ATP5MC2, ATP6V0B, ATP6V0E2, ATP6V1G1, AZGP1, BACE2, BNIP3, C15orf61, CANT1, CCDC186, CCNG1, CD24, CDH1, CENPX, CERS4, CIAO2A, CIB1, CKB, CLDN3, CLDN4, CLDN7, CMPK1, CNDP2, COPG1, COPZ1, CORO1B, COX16, COX5A, CRACR2B, CREB3L1, CREB3L4, CSGALNACT1, CTNND1, CXADR, CYB561, CYB5A, DAP3, DBI, DCXR, DDT, DHCR24, DHRS7, DNAJC4, DNPH1, DSP, EBPL, EEF1A1, EEF1G, EFNA1, EHF, EIF2AK1, EIF4G1, ELAPOR1, ELF3, ENOSF1, ENTPD5, EPCAM, EPHX2, ERG, ERGIC1, ERP29, F3, FAAH, FAM177A1, FBP1, FLNB, FOLH1, FOXA1, FOXP1, FXYD3, GCC2, GCSH, GFPT1, GLMP, GLO1, GMDS, GMPR, GNL3, GOLM1, GTF3C6, H1-2, H2AJ, HDAC1, HDLBP, HEBP2, HINT1, HMG20B, HMGN1, HOMER2, HOXA10, HOXB13, HPN, IDH1, IDH2, IFNGR2, IMP3, JAGN1, KCNN4, KLK2, KLK3, KLK4, KRT18, KRT19, KRT8, KRTCAP3, LAMTOR1, LAMTOR2, LRRC26, LYPLA1, LYPLA2, MAP3K13, MARCKSL1, MBOAT2, MCCC2, MEAF6, MESP1, METTL9, MGST2, MLEC, MLPH, MPC2, MRPL12, MRPL41, MRPL52, MRPL57, MRPS33, MSMB, MTHFD2L, MTX2, MYDGF, MYO6, MZT2A, NAAA, NANS, NDRG1, NDUFA7, NDUFV2, NECTIN2, NEDD4L, NHERF1, NKX3-1, NME4, NMRAL1, NPDC1, NPY, NT5DC1, NUCB2, NUPR1, OCIAD2, ODC1, P4HB, PAPSS1, PCBD1, PDCD4, PDE9A, PDIA3, PDLIM5, PERP, PET100, PEX2, PGM3, PIM3, PLA2G2A, PLPP1, PLPP5, PPCS, PPDPF, PPP1R1B, PPP3CA, PRAC1, PRR13, PRSS8, PTGR1, PTRHD1, RAB11A, RAB25, RAB3B, RAB4A, RASSF7, RBM47, RDH11, REXO2, RGS10, RHPN2, RNASET2, RPL11, RPL18, RPL28, RPL31, RPL36, RPL41, RPL7A, RPLP1, RPS15, RPS18, RPS28, RPS29, SAT1, SC5D, SEC11C, SELENOH, SERF2, SERINC2, SERP1, SFN, SFT2D1, SLC25A37, SLC39A6, SLC39A7, SLC44A4, SLC45A3, SMCO4, SMIM14, SMS, SNRPN, SORD, SPDEF, SPG21, SPINT1, SPINT2, SPOCK1, STEAP1, STEAP2, SYNGR2, TACSTD2, TALDO1, TAOK3, TCEA3, TFF3, TIMM13, TM7SF2, TMED3, TMEM134, TMEM141, TMEM14B, TMEM205, TMEM87A, TMPRSS2, TNFSF10, TPD52, TRPM4, TSPAN1, TSPAN13, TSPAN8, TSTD1, TTC3, TUSC3, TXNDC12, UFC1, UGDH, UQCR10, UQCRQ, VAMP8, WBP1, XBP1, ZG16B

Column: Table1.xlsx-Table_S9-Wong_PRAD_cribriform_c13_SMC
Genes (185): A2M, ACTA2, ACTN4, ADAMTS1, ADIRF, ADISSP, ALDOA, ANXA6, ARID5B, ATF3, BCAM, BGN, BTG2, C11orf96, C12orf57, C1QTNF1, C1S, CALD1, CALM2, CAV1, CAV2, CAVIN1, CAVIN3, CD151, CD59, CD63, CD81, CDKN1A, CEBPB, CEBPD, CLMN, CNN3, COL14A1, COL18A1, COL1A1, COL1A2, COL4A2, COL6A1, COL6A2, COX4I2, COX7A1, COXFA4L2, CPE, CRIP1, CRIP2, CRISPLD2, CRTAP, CRYAB, CSRP2, CST3, CYB5R3, DBNDD2, DSTN, ECRG4, EDNRA, EFHD1, EGR1, EHD2, EPAS1, EPHX1, EPS8, ESAM, FILIP1L, FLNA, FOS, FOSB, FRZB, FXYD1, FXYD6, GADD45B, GAS6, GEM, GGT5, GJA4, GPX3, GSN, GUCY1A1, GUCY1B1, HCFC1R1, HES4, HIGD1B, ID3, IFITM1, IFITM2, IFITM3, IGFBP2, IGFBP4, IGFBP5, IGFBP6, IGFBP7, ILK, ISYNA1, ITGB1, JAG1, JUN, JUNB, KLF9, LAPTM4A, LBH, LGALS1, LGALS3BP, LGI4, LHFPL6, MAP1B, MAP3K20, MAT2A, MCAM, MFGE8, MGLL, MGP, MGST3, MT1A, MT1E, MT1M, MT2A, MTHFD2, MUSTN1, MYC, MYH11, MYL6, MYL9, MYLK, MYO1B, NBL1, NDRG2, NOTCH3, NR2F2, NR4A1, PALLD, PCOLCE, PDGFRB, PHLDA1, PKIG, PLAC9, PLPP3, PMP22, PPP1R12A, PPP1R14A, PTK2, PTMS, PTP4A3, RARRES2, RASD1, RASL11A, RBPMS, RCAN2, RERG, RGS5, RHOB, RTL8C, S100A4, S100A6, SELENOM, SELENOW, SEPTIN7, SERPING1, SH3BGRL, SLIT3, SMIM3, SOCS3, SOD3, SORBS3, SPARC, SPARCL1, STEAP4, STOM, SYNPO2, TAGLN, TCEAL4, TGFB1I1, THY1, TIMP1, TIMP3, TINAGL1, TNS1, TPM1, TPM2, TPM4, TSC22D1, TUBA1A, UBA2, VIM, ZEB2, ZFP36, ZFP36L1

Column: Table1.xlsx-Table_S9-Wong_PRAD_cribriform_c13_SMC_CA_UP
Genes (45): AGT, AHCY, APRT, BCAM, C1QTNF1, CREM, CTSB, CYP1B1, DCXR, DHRS7, GPR4, GPRC5C, HLA-DPB1, HOPX, HSPB8, KLK3, LAMA3, LBH, MOB2, MSMB, MT-ATP8, MT-CO2, MT-CO3, MUSTN1, MYH11, NET1, NME1, ODC1, PCP4, PDK4, PHLDA1, PHLDA2, PTP4A3, RDH11, RGCC, RPLP0, RPS2, SERPINF1, SLC25A4, SLC25A6, SSR3, TESC, TMEM38B, TSPAN12, ZYX

Column: Table1.xlsx-Table_S9-Wong_PRAD_cribriform_c20_F0_fibro
Genes (68): ACTA2, ANXA1, APOD, ARID5B, ARPC1B, BBLN, BGN, CCN2, CDH11, COL18A1, COL4A1, COL4A2, COL8A1, CTSB, CYP1B1, DIO2, FHL2, FLNA, FN1, FSTL1, HLA-B, IFITM1, IGFBP2, IGFBP4, IGFBP5, ISLR, LIMA1, LRP1, MOXD1, MT-CO1, MT-CYB, MT-ND2, MT-ND5, MXRA7, MXRA8, MYL9, NBL1, OAF, PAM, PAMR1, PDLIM4, PDLIM5, PDLIM7, PERP, PFN1, PKM, PRRX1, RAMP1, RARRES1, RPS2, S100A11, S100A13, S100A6, SERPINE1, SFRP4, SH3BGRL3, SPON2, TAGLN, TCF4, TGFB1, TGM2, TIMP1, TIMP2, TMSB10, TNFRSF12A, TPM1, TPM2, YBX3

Column: Table1.xlsx-Table_S9-Wong_PRAD_cribriform_c20_F1_fibro
Genes (95): A2M, ANTXR2, APOE, AR, ASH1L, BMP5, C7, CCDC80, CD81, CFD, CGNL1, CHPF, CHRDL1, COL14A1, COL1A1, COL1A2, COL6A1, COL6A2, CXCL13, DNAJC1, DPT, EDIL3, EFEMP1, EPHA3, EPHA7, FBLN1, FBLN2, FXYD1, FXYD6, G0S2, GNAS, GOLGB1, GPM6B, GSTM1, GSTM2, GSTM3, GSTM5, HSPB6, HTATSF1, IER5L, IGF1, IGF2, ITM2A, LTBP4, LUM, MAP1B, MARCKS, MATN2, MDK, MFAP4, MKX, MMP23B, MYLK, NELL2, NFIX, NRK, OGN, OSBPL9, PAGE4, PAK1, PCDH9, PLAC9, PLPP1, PLPP3, PLXDC2, PMEPA1, PRKAR2B, PTEN, PTN, QSOX1, RAMP2, RGS2, RND3, RPRM, RRBP1, SCARB2, SCN7A, SELENOP, SEMA3E, SEPTIN7, SERPINA3, SERPINF1, SERPING1, SMARCA1, SMOC1, SNRPN, SOX4, SPARCL1, SPOCK3, TCF12, TCF21, TMEM100, TRPS1, ZEB2, ZFP36L1

Column: Table1.xlsx-Table_S9-Wong_PRAD_cribriform_c20_F2_fibro
Genes (140): AMD1, ANKRD37, ARL4D, ARL6IP1, ARMCX2, ATF3, BAG3, BCAS2, BRD2, BTG1, BTG2, CACYBP, CCNL1, CCT4, CDKN1A, CHORDC1, CLK1, CREM, CSRNP1, CYCS, DDIT3, DDIT4, DNAJA1, DNAJB1, DNAJB4, DNAJB6, DUSP1, DYNLL1, EGR1, EGR2, EIF1, EIF4A1, EIF4A2, EIF4A3, ELL2, ERRFI1, FOS, FOSB, FSCN1, FTL, GADD45B, GEM, GLA, GTF2B, H2AX, H2AZ1, H3-3B, HERPUD1, HLA-E, HNRNPA0, HSP90AA1, HSP90AB1, HSPA1A, HSPA1B, HSPA5, HSPA8, HSPB1, HSPB8, HSPD1, HSPE1, HSPH1, ICAM1, ID1, ID2, ID3, IER2, IFRD1, IGF1, IRF1, ISL1, JMJD6, JUN, JUNB, KLF2, KLF4, MAFF, MAP1LC3B, MARCKSL1, MAT2A, MCL1, MORF4L2, MRPL18, MT1M, NAMPT, NFKBIA, NFKBIZ, NOP58, NPM1, NR4A1, NR4A2, OSER1, PAGE4, PCBP1, PCBP2, PHLDA1, PLK2, PNRC1, PPP1R15A, PTGES3, RASL11A, RGS2, RHOB, RPL22L1, SAP18, SAT1, SELENOK, SERPINH1, SERTAD1, SERTAD3, SLC25A33, SLC3A2, SNAI1, SOCS1, SOCS3, SQSTM1, SRSF3, SRSF7, TCEAL7, TCEAL9, TCP1, TOB1, TRA2B, TSC22D1, TSC22D3, TSPYL2, TUBA1A, TUBB2A, TUBB4B, UAP1, UBB, UBC, WSB1, XBP1, ZBTB16, ZC3H12A, ZC3HAV1, ZFAND2A, ZFAND5, ZFP36, ZNF331

Column: Table1.xlsx-Table_S9-Wong_PRAD_cribriform_c20_F3_fibro
Genes (48): ABCA8, ACP5, ADI1, ANXA2, ANXA5, AOPEP, ARPC3, BEX3, CAV1, CCN1, CCN2, CIAO2B, COCH, CTSH, CTSK, DCN, FOXF1, GAS6, GET3, GSTM1, HLA-C, IGFBP2, IGFBP7, ISLR, LGALS1, LGALS3BP, MICOS10, MICOS13, MSMB, MT-ATP8, MT-ND4L, MYL12B, NBPF14, NLRP1, PARK7, PLA1A, PLAAT4, PPIB, RBIS, RO60, SDC2, SEPTIN11, SEPTIN7, SFRP1, TCN2, TLE5, TMEM59, ZBTB20

Column: Table1.xlsx-Table_S9-Wong_PRAD_cribriform_c20_Fibro_CA_UP
Genes (233): ABCA8, ACP5, ACTA2, ADGRD1, ADM, AKR7A2, ANXA1, ANXA11, APOD, ARHGAP18, ARID5B, ARPC1B, ASPN, ATXN2L, BAG1, BAX, BBLN, BCL2L1, BCL3, BLOC1S2, BMP7, C11orf96, C11orf98, C1QTNF4, CARHSP1, CAV1, CAVIN1, CBLB, CCL2, CCN2, CD248, CDC42EP1, CDH11, CEBPD, CISD1, CITED2, CNN2, COL18A1, COL4A2, CPNE2, CPZ, CRIP1, CRIP2, CTHRC1, CTSB, CTSK, CXCL16, CYP1B1, DAB2, DAPK3, DBNDD2, DIO2, DTD1, DUSP5, EIF5A, ENC1, ENG, F2R, FAM20C, FAP, FBXO32, FHL2, FHL3, FKBP11, FOXP1, FSTL1, FSTL3, GAPDH, GFPT2, GLIPR1, GLRX, GMDS, GNG11, GPC1, GPNMB, HEBP2, HIF1A, HLA-B, HM13, IER3, IFI16, IFITM1, IGFBP2, IGFBP4, IGFBP5, IL32, ISLR, KLF5, KLF6, KLK3, LDHA, LHFPL6, LIMA1, LRRFIP1, LRRN4CL, MBP, MGP, MIF, MLF1, MMP19, MOXD1, MRAS, MRGPRF, MSMB, MT-CO2, MT-CYB, MT-ND2, MT-ND5, MVP, MXRA8, MYADM, MYDGF, MYL9, MZT2A, NBL1, NCOA7, NECTIN2, NINJ1, NNMT, NOVA1, NREP, OAF, OLFML2B, P4HA2, P4HB, PAM, PAMR1, PCSK7, PDGFRL, PDLIM2, PDLIM4, PDLIM5, PDLIM7, PEMT, PER2, PERP, PHLDA2, PIM1, PIM3, PKIG, PKM, PLA1A, PLAUR, PLPP5, PLXDC1, POLR2I, PPP1R14B, PRELP, PROS1, PRRX1, PRRX2, PTBP3, PXDC1, RAB31, RAMP1, RARRES1, RDH10, RELA, RELB, RGS10, RNASET2, RPP21, RPS2, S100A10, S100A11, S100A13, S100A16, SDC4, SEC11C, SERPINE1, SERPINE2, SF3B4, SFRP1, SFRP4, SGCE, SGIP1, SH3BGRL3, SH3BP5, SIGIRR, SIX1, SLC25A37, SMARCB1, SMOC2, SPATC1L, SPON2, SPRY1, SRM, SRPX2, SSR3, STEAP1, STING1, STRA6, SULF1, SYNGR2, TAGLN, TCEA3, TCF4, TGFB1, TGIF1, TGM2, THBS1, THBS2, TIMM50, TIMP1, TMEM204, TNC, TNFAIP3, TNFRSF12A, TNFSF10, TPBG, TPM1, TPM2, TRIB1, TRIM47, TRIP10, TSKU, TSPO, TUBA1B, TUBA1C, TUBB2A, TUBB4B, TUBB6, TXN, UGCG, VCAM1, VIM, VOPP1, VPS51, WFDC1, YBX3, ZBTB7A, ZDHHC9, ZYX

Column: Table1.xlsx-Table_S9-Wong_PRAD_cribriform_c20_fibroblast
Genes (282): A2M, ABCA8, ACTA2, ACTN1, ADAMTS1, ADD3, AEBP1, AKAP12, ALDH1A1, ALDH1A3, ANXA5, AOPEP, APCDD1, APOD, ATRAID, BDH2, BEX3, BGN, BSG, BST2, BTG2, C11orf96, C1R, C1S, C7, CALD1, CALU, CAMK2N1, CAVIN1, CAVIN3, CCDC80, CCN1, CCN2, CD248, CD302, CD63, CD81, CD99, CEBPB, CEBPD, CERCAM, CFD, CFH, CHPF, CLEC11A, CLIC4, CNN3, COL14A1, COL15A1, COL18A1, COL1A1, COL1A2, COL3A1, COL4A2, COL6A1, COL6A2, COL6A3, COL8A1, COX7A1, CPED1, CPQ, CRISPLD2, CRTAP, CRYAB, CSRP1, CST3, CTSB, CTSF, CTSK, CTSL, CXCL12, CYB5R3, CYBRD1, CYGB, CYP1B1, DCN, DDIT3, DDR2, DIO2, DKK3, DNAJB4, DNAJC1, DPT, DST, ECM1, EDNRA, EFEMP1, EFEMP2, EGR1, EID1, ELN, EMILIN1, EPHA3, EPHX1, F10, FAM114A1, FBLN1, FBLN2, FBLN5, FCGRT, FGF7, FGFR1, FHL2, FKBP10, FMOD, FN1, FOS, FOSB, FOXF1, FSTL1, FXYD1, FXYD6, GAS6, GEM, GGT5, GLT8D2, GPM6B, GRINA, GSN, GSTM2, GSTM3, GSTM5, GSTP1, HES1, HSD11B1, HSPB6, HTRA1, ID1, ID3, IER2, IER3, IFITM3, IGF1, IGFBP2, IGFBP4, IGFBP5, IGFBP6, IGFBP7, ISL1, ISLR, ITGB1, ITM2B, ITM2C, JUN, JUNB, KANK2, KLF10, KLF4, KLF9, LAMB2, LAPTM4A, LGALS1, LGALS3, LGALS3BP, LHFPL6, LMO4, LRP1, LRPAP1, LTBP1, LTBP3, LTBP4, LUM, MAP1B, MATN2, MDK, MEIS2, MFAP2, MFAP4, MFGE8, MGP, MGST1, MKX, MMP14, MMP2, MMP23B, MOXD1, MT2A, MXRA7, MXRA8, MYL9, MYLK, NBL1, NDN, NDRG2, NENF, NFIA, NFIC, NFIX, NR2F1, NR2F2, NR4A1, NUCKS1, OLFML3, PAGE4, PALLD, PAM, PAMR1, PARVA, PCOLCE, PDGFRA, PDGFRB, PDLIM7, PEMT, PGRMC1, PHLDA1, PID1, PKIG, PLAC9, PLD3, PLEKHA5, PLPP3, PLTP, PLXDC2, PMP22, PODN, PPIC, PRELP, PRNP, PRRX1, PSAP, PTGDS, PTN, QSOX1, RAB34, RARRES1, RARRES2, RASD1, RBBP7, RCN1, RCN3, RHOB, RHOBTB3, RNASE4, RND3, RORB, RTL8C, S100A13, S100A6, SCN7A, SDC2, SELENOM, SELENOP, SEPTIN11, SERPINE1, SERPINF1, SERPING1, SERPINH1, SFRP1, SFRP2, SMIM3, SOD3, SPARC, SPARCL1, SPOCK3, SPTBN1, SRPX, SSPN, SYNE1, TAGLN, TCEAL4, TCF21, TENT5A, TFPI, TGFB1I1, THBS1, TIMP1, TIMP2, TIMP3, TMEM98, TPM1, TPM2, TPM4, TPST1, TSPAN3, TSPAN4, TUBA1A, UACA, VCAN, VIM, VKORC1, ZBTB20, ZFP36L1

Column: Table1.xlsx-Table_S10-F3
Genes (5): IGF1, NELL2, PAGE4, SMOC1, SPOCK3

Column: Table1.xlsx-Table_S10-M1
Genes (5): DSTN, MYH11, NET1, PLN, RERGL

Column: Table1.xlsx-Table_S10-M3
Genes (5): C1R, C1S, HGF, IGFBP3, LTBP4

Column: Table1.xlsx-Table_S10-M5
Genes (5): COL1A2, COL3A1, COL4A1, SPARC, THY1
